Paper: PMC13724638
Source: Rummagene, which extracts columns of genes from supplementary tables. Genes are given as human symbols even where the study used another organism, and not in the table's order.

Column: 41467_2026_77999_MOESM4_ESM.xlsx-Fig_1b-Figure_1b
Genes (449): CENPA, MEN1, HMG20B, HAT1, MSL3, NCOR1, UBE2B, SMC4, ZBTB4, EHMT2, CHMP5, CBX6, ORC4, KDM6A, RIOX2, PRMT2, CDYL2, CHD4, EHMT1, ZMYND8, PRDM9, H1-7, NCOA1, SMYD4, KLHDC3, NKX2-5, ERCC2, TET3, HR, CBX7, ZBTB33, KAT7, ARID3A, TTF2, UCHL5, KDM4C, DICER1, PRDM2, PRKCB, SETD1A, HDAC6, SMC3, RBL1, JARID2, RCOR2, HLTF, SMARCAD1, HMGN4, NAT10, STAG1, CHD2, H2AZ2, NSD3, SMARCA5, SIRT4, MAU2, BANP, PRM3, REST, SETD1B, PHIP, UHRF2, PRMT1, HMGB3, BRCA1, KMT5C, DMAP1, CHD3, ESR1, CHRAC1, TET1, H1-4, H1-2, JUND, CDYL, CBX5, PHC3, CNOT12, EP400, UBE2A, MYCN, H2AB1, H1-6, FLI1, UBTF, KDM5D, JUNB, MCM4, SMARCA4, CHD8, KDM7A, SRF, BAZ2A, JMJD4, BRPF1, ING2, ACTL6A, H3-4, BRDT, TAF1, HIF1AN, HDAC8, PRMT3, EPC2, HELLS, KAT2A, H2AJ, KDM6B, MBD1, ARID5B, SLC30A9, RAD54L2, H1-0, SETMAR, SETDB2, SS18L1, SP100, BAZ1A, CHD1, HLCS, SUV39H1, KDM4E, CITED2, KMT2C, ARID1B, SIRT1, ARID4A, BRD3, SMARCA2, HMGN5, YEATS4, PCGF6, DHX9, HSPBAP1, SETD6, WDR11, HDAC11, STAG2, SMARCC1, NAP1L1, TNP1, MSL1, HDAC3, MPHOSPH8, CITED4, SMYD2, AURKA, EIF3E, BRD1, BRWD3, NEDD4, UPF1, HDAC7, TRIM66, CLOCK, RNF40, RRP8, KAT5, SMC1B, PBX4, HP1BP3, RAD21, CHD9, RAN, TRIM24, NCOA6, SUDS3, SIRT5, CBX8, MTA3, ARID1A, NAP1L2, POU5F1, SCMH1, CARM1, RBBP7, KMT2E, SMC2, MCM2, HDAC2, PDS5A, APTX, PRMT7, RNF2, SATB1, PDS5B, HMGB1, MSH6, ERCC1, SRCAP, PHF8, FANCC, MECP2, TET2, HNRNPK, ARID4B, POLE, BMI1, HMGN2, GFI1B, CHD1L, RSF1, CBX4, H3C15, IRF4, TP73, KMT2A, SMC5, CHD5, DSCC1, RCOR1, PHF2, SIRT2, USP3, ARID5A, SMCHD1, MBD6, KAT6A, DDX5, RBBP4, FEV, CALCOCO1, MTOR, SMARCAL1, JUN, CHMP4B, BRD2, TAPBP, HMG20A, TP53BP1, HDAC5, PCGF5, ATM, RNF20, ATF2, KMT2B, KAT6B, TADA2A, ORC1, H1-1, NFRKB, MATR3, TAF5, HDAC9, CHD7, DDX17, CBX2, DNMT1, ATAD2, ALKBH1, SAFB, VCX, CHMP1B, ASF1B, MBD3L1, RAD18, MAF, NR3C1, POLE3, NAP1L4, TOP2B, SMC6, KDM4B, SMARCE1, HMGB2, TMPO, ZBTB7C, HDAC1, MACROH2A2, EZH1, DDX11, KDM2A, IRX1, TBL1XR1, NSMCE2, NPM2, SSRP1, DOT1L, CAMTA2, SMYD3, ACTR8, CREB1, ATAD2B, HMGB4, KMT5A, HDAC4, RING1, PCGF1, MBD2, CHMP4C, CTCF, CENPF, CDY2A, CHAF1A, BCOR, BRD7, PKN1, KDM2B, BRD4, AURKB, SMC1A, MBD4, NUP62, OIP5, HMGA2, TP63, H1-8, BRWD1, NUFIP1, ASH1L, CITED1, PHC1, ACTR6, H3-3B, MBD5, NAP1L3, HMGN1, BAZ1B, SIRT7, POLD1, ORC2, SATB2, RBM10, CHD6, CENPE, KDM5B, TIPIN, ID2, RUVBL1, ARID2, KDM3B, PBRM1, H1-10, SUPT6H, POGZ, ARRB1, SMYD5, FBXW7, RAG2, HMGN3, HMGA1, HJURP, SETD2, NSD1, NCOA3, RCC1, PCGF2, TNP2, RCBTB1, SIRT3, CHAF1B, DNMT3B, BAZ2B, KMT2D, NUP153, BTAF1, KMT5B, L3MBTL1, KDM5A, ACTR5, MACROH2A1, CHMP2B, H2AZ1, DNMT3L, RB1, PCGF3, HIRIP3, ZMYND11, PRMT9, EZH2, SUV39H2, BPTF, SMARCA1, CHMP6, PHC2, KDM1A, ATRX, NAP1L5, KDM5C, SHPRH, SMYD1, CREBBP, BRPF3, TRIM33, H1-5, ASF1A, MTA2, KIF4A, KDM4A, IKZF1, BRD9, MBD3L2, NCOA2, FANCM, POLA1, TAF6L, ELP3, PRDM8, RAD54L, MBD3, SETD7, TIMELESS, SETDB1, ERCC6, KDM4D, UHRF1, PRMT5, KAT8, KAT2B, INO80, PJA2, UTY, BAP1, PRMT6, SMARCD3, SMARCD1, DNMT3A, CECR2, CHMP2A, RBL2, HDAC10, CBX3, NSD2, HIRA, TP53, ARID3B, RARA, EED, MCM7, EP300, PRMT8, SMARCC2, MAEL, H2AX, SMARCD2, SIRT6, CBX1, TRIM28, RPA3, GTF3C4, PADI4, MTA1, INCENP, KDM3A, PHF1, H1-3, SUZ12, SMARCB1, BRD8
